Paper: PMC8752777
Source: Rummagene, which extracts columns of genes from supplementary tables. Genes are given as human symbols even where the study used another organism, and not in the table's order.

Column: 41467_2021_27731_MOESM5_ESM.xlsx-Immgen-derived_gene_sets-Immgen-derived_gene_sets
Caption: by interleukins; collectively, these inflammatory pathways are relevant to lymphocytes (Fig. 2a, Supplementary Data 2)**3**  Supplementary Data 3
Genes (7): AMIGO2 CD40LG ICOS IGFBP4 ITM2A RCAN3 TRAT1

Column: 41467_2021_27731_MOESM5_ESM.xlsx-Immgen-derived_gene_sets-Unnamed_1
Caption: by interleukins; collectively, these inflammatory pathways are relevant to lymphocytes (Fig. 2a, Supplementary Data 2)**3**  Supplementary Data 3
Genes (9): BCL11B CD28 CD3D CD3E CD3G CXCR3 GZMK IL7R KLRG1

Column: 41467_2021_27731_MOESM5_ESM.xlsx-Immgen-derived_gene_sets-Unnamed_2
Caption: by interleukins; collectively, these inflammatory pathways are relevant to lymphocytes (Fig. 2a, Supplementary Data 2)**3**  Supplementary Data 3
Genes (9): EOMES GZMA KLRK1 NCR1 NKG7 PLCG2 SAMD3 STYK1 TBX21

Column: 41467_2021_27731_MOESM5_ESM.xlsx-Immgen-derived_gene_sets-Unnamed_3
Caption: by interleukins; collectively, these inflammatory pathways are relevant to lymphocytes (Fig. 2a, Supplementary Data 2)**3**  Supplementary Data 3
Genes (7): BANK1 CD19 CD55 CD79A CD79B CXCR5 FCMR

Column: 41467_2021_27731_MOESM5_ESM.xlsx-Immgen-derived_gene_sets-Unnamed_4
Caption: by interleukins; collectively, these inflammatory pathways are relevant to lymphocytes (Fig. 2a, Supplementary Data 2)**3**  Supplementary Data 3
Genes (6): CISH CTLA4 FOXP3 GDPD3 IL2RA SLC35D1

Column: 41467_2021_27731_MOESM5_ESM.xlsx-Immgen-derived_gene_sets-Unnamed_5
Caption: by interleukins; collectively, these inflammatory pathways are relevant to lymphocytes (Fig. 2a, Supplementary Data 2)**3**  Supplementary Data 3
Genes (6): ANPEP CXCL16 DNASE1L3 HAVCR2 KMO NR4A3

Column: 41467_2021_27731_MOESM5_ESM.xlsx-Immgen-derived_gene_sets-Unnamed_6
Caption: by interleukins; collectively, these inflammatory pathways are relevant to lymphocytes (Fig. 2a, Supplementary Data 2)**3**  Supplementary Data 3
Genes (19): CCL5 CCR5 CHSY1 CRTAM CXCR6 EOMES GZMA GZMK IL12RB2 IL18R1 IL2RB KLRD1 KLRG1 KLRK1 NKG7 PRF1 SAMD3 SERPINB9 TBX21

Column: 41467_2021_27731_MOESM5_ESM.xlsx-Immgen-derived_gene_sets-Unnamed_7
Caption: by interleukins; collectively, these inflammatory pathways are relevant to lymphocytes (Fig. 2a, Supplementary Data 2)**3**  Supplementary Data 3
Genes (9): C1QA C1QB C1QC CCL8 CD5L FCGR3A ITGB5 MERTK PILRA

Column: 41467_2021_27731_MOESM5_ESM.xlsx-Immgen-derived_gene_sets-Unnamed_8
Caption: by interleukins; collectively, these inflammatory pathways are relevant to lymphocytes (Fig. 2a, Supplementary Data 2)**3**  Supplementary Data 3
Genes (14): C1QA C1QB C1QC CCL8 CD5L CFP FCGR3A HRH1 ITGB5 MERTK NPL PDCD1LG2 PILRA RENBP

Column: 41467_2021_27731_MOESM5_ESM.xlsx-Immgen-derived_gene_sets-Unnamed_9
Caption: by interleukins; collectively, these inflammatory pathways are relevant to lymphocytes (Fig. 2a, Supplementary Data 2)**3**  Supplementary Data 3
Genes (15): C1QA C1QB C1QC CCL8 CD40 CD5L CXCL10 CXCL11 CXCL9 FCGR3A ITGB5 MERTK PILRA SLAMF1 TNIP3

Column: 41467_2021_27731_MOESM9_ESM.xlsx-Figure_5a-Figure_5a
Genes (15): C5 ICAM1 IFNG IL10 IL13 IL17A IL1RN IL2 IL27 IL3 IL4 IL5 IL6 IL7 TNF
